Paper: PMC7531005
Gene lists read by software from the paper's tables and supplementary files (Rummagene). Names were converted to human gene symbols, whatever the organism studied; row order is not kept.

Column: 41598_2020_72480_MOESM3_ESM.xlsx-Sheet1-Gene_Symbol
Caption: in clinical samples. Details on Notch score calculation results can be found in Table **S2**  Supplementary Table S2
Genes (45): ADAM17, APH1A, CIRSR, CREBBP, CTBP1, CTBP2, DLL1, DLL3, DLL4, DTX1, DTX2, DTX3, DTX3L, DTX4, DVL1, DVL2, DVL3, EP300, HDAC1, HDAC2, HES1, HES5, JAG2, KAT2A, KAT2B, LFNG, MAML1, MAML2, MAML3, MFNG, NCOR2, NCSTN, NOTCH1, NOTCH2, NOTCH3, NOTCH4, NUMB, NUMBL, PSEN1, PSEN2, PSENEN, PTCRA, RBPJ, RFNG, SNW1
